Paper: PMC5342415
Gene lists read by software from the paper's tables and supplementary files (Rummagene). Names were converted to human gene symbols, whatever the organism studied; row order is not kept.

Column: oncotarget-07-55249-s003.xlsx-GWAS_pathway-gene-SNP-Gene
Caption: GWAS analysis and obtained more than 800 significant genes with empirical P < 0.05 (**Supplementary data 2**)
Genes (162): GATA3, MAP2K3, COX6B1, CCND2, TFPI, IL4R, IGF1, APP, COL4A2, ANPEP, ACOX1, GSTA5, ITGA1, CD47, EIF2B5, FGA, SDHC, SGMS2, SLC18A2, CD4, GSTM4, CDK6, RRM2B, MGST1, NDUFS4, COL4A4, CD38, EIF2S1, CDK5, CDKN1B, TAF4, COL6A3, AKAP8, GGT7, PRKACB, PPP1R12B, PDGFRA, SNCA, CERK, TRIO, GALC, PTPRC, COP1, IL5, VWF, CASP3, ITGA3, PIK3CG, FGB, SMS, VAV1, ITGB2, XRCC2, COL2A1, STON1, TFDP1, PRKN, SLC25A4, GSTM1, ATR, PIK3CA, RAD54B, SPTLC1, SLC2A3, CDKN2B, ITGB5, RB1, PLA2G2F, SGPP1, SLC23A2, CFL1, PLA2G2E, WASF1, GSTM2, NCF2, SGPL1, ITGA6, SLC18A1, NDUFA6, ACOX3, TSC2, CCNB1, GCLM, RPA2, TAF5, FLT3LG, FN1, CDKN1A, PRKACG, SV2B, RPA1, BLM, IL4, GSTM3, MUS81, PRKAR2B, NCAPD2, TBP, COL4A3, TNR, TNF, CD3D, ASAH1, MGST3, GTF2H4, GPX7, NDUFB1, POLD1, FGG, CCNG2, RRM2, NDUFA8, F10, ADGRB1, TAF5L, CDKN2D, CD247, CR1, CR2, GSTT2, KLKB1, CD7, LAMB3, GTF2F1, PLG, PRKAR2A, CHEK2, F7, PIK3R1, CDK7, SERPINB5, IL1R1, PLA2G4A, TAF13, RAD50, THY1, IL5RA, DEGS2, CD3G, GTF2E1, TAF10, IGF1R, PLA2G5, ARFIP2, IL1B, NDUFS2, CDKN2A, GSTM5, IL13, COL11A1, BRCA2, DAG1, TAF4B, SMPD1, PRKAR1B, TP73, GP1BB, SGPP2, GTF2F2, F2R, NFATC1, F11
